Source: Rummagene, which extracts columns of genes from supplementary tables. Genes are given as human symbols even where the study used another organism, and not in the table's order.

Genes (2155): AAAS AAK1 ABCC1 ABCF1 ABI1 ABI2 ABL2 ABLIM1 ACACA ACBD3 ACIN1 ACLY ACSS2 ACTL6A ADAM9 ADAMDEC1 ADAR ADD1 ADD2 ADD3 ADNP ADSL AEBP2 AFDN AFF4 AFTPH AGAP1 AGAP3 AGFG1 AHCTF1 AHDC1 AHNAK AHR AHSA1 AJUBA AKAP1 AKAP10 AKAP11 AKAP12 AKAP13 AKAP17A AKAP5 AKIRIN1 AKIRIN2 AKT1 AKT1S1 ALMS1 ALS2 ALX4 AMOT AMOTL2 AMPD2 ANAPC1 ANAPC4 ANK2 ANK3 ANKHD1 ANKIB1 ANKLE2 ANKRA2 ANKRD11 ANKRD17 ANKRD26 ANKRD27 ANKRD36 ANKRD54 ANKZF1 ANLN ANP32B AP1G1 AP3B1 AP3D1 APBA1 APC APEH API5 APIP APPL1 APTX AQP5 ARAP1 ARCN1 ARFGAP2 ARFGEF1 ARFGEF2 ARFGEF3 ARFIP1 ARGLU1 ARHGAP1 ARHGAP11A ARHGAP12 ARHGAP17 ARHGAP21 ARHGAP35 ARHGAP39 ARHGAP4 ARHGAP45 ARHGAP5 ARHGDIA ARHGEF11 ARHGEF12 ARHGEF16 ARHGEF18 ARHGEF2 ARHGEF6 ARHGEF7 ARID1A ARID1B ARID2 ARID3A ARID3B ARID4A ARID4B ARID5B ARK2N ARL6IP4 ARL6IP6 ARMC1 ARPC5L ARPP19 ASAP2 ASAP3 ASCC2 ASCC3 ASF1B ASMTL ASPM ASPSCR1 ASXL2 ATAD2 ATAD2B ATAD5 ATAT1 ATF2 ATF7 ATF7IP ATG4B ATG9A ATL1 ATL2 ATN1 ATP11A ATP11C ATP13A1 ATP13A3 ATP2B1 ATP5IF1 ATP6V0A2 ATRIP ATRX ATXN10 ATXN1L ATXN2 ATXN2L ATXN7L3B AUTS2 BABAM1 BACC1 BACH1 BAD BAG3 BAG4 BAHD1 BAIAP2L1 BANF1 BAP1 BARD1 BASP1 BATF2 BAZ1A BAZ1B BAZ2A BAZ2B BBX BCAR3 BCAS3 BCKDK BCL11A BCL2L12 BCL7C BCL9 BCL9L BCLAF1 BCLAF3 BCOR BCORL1 BEND3 BET1L BICD1 BICD2 BICRA BIN1 BMS1 BNIP2 BOD1L1 BPTF BRAF BRAP BRAT1 BRCA1 BRCA2 BRD1 BRD2 BRD3 BRD4 BRD7 BRD8 BRD9 BRF1 BRF2 BRMS1 BRPF1 BRPF3 BRSK2 BUB1 BUB1B BUD13 BYSL C12orf43 C19orf47 C1orf226 C1orf35 C1orf52 C20orf144 C2CD2 C2CD4C C2CD5 C8orf33 C9orf40 C9orf78 CAAP1 CACNA1C CAD CALD1 CAMSAP1 CAMSAP2 CAMSAP3 CANX CAP1 CAP2 CAPZA1 CARHSP1 CARMIL1 CARMIL2 CASC3 CASKIN1 CAST CASZ1 CBARP CBFB CBL CBS CBX3 CBX5 CBX8 CBY1 CC2D1A CCAR1 CCAR2 CCDC120 CCDC137 CCDC14 CCDC167 CCDC28B CCDC43 CCDC6 CCDC61 CCDC85C CCDC86 CCDC9 CCDC93 CCDC97 CCND3 CCNK CCNL1 CCNL2 CCNT2 CCNY CCNYL1 CCP110 CCSAP CCT4 CCT8 CD2AP CD2BP2 CDC20 CDC23 CDC25C CDC37 CDC42EP1 CDC42EP4 CDC6 CDCA2 CDCA3 CDCA5 CDCA8 CDK10 CDK11B CDK12 CDK13 CDK16 CDK17 CDK18 CDK7 CDKL5 CDKN1B CDR2 CDS2 CDYL CEBPZ CECR2 CELF1 CENPC CENPE CENPF CENPI CENPT CEP120 CEP131 CEP135 CEP152 CEP170 CEP170B CEP250 CEP350 CEP43 CEP76 CETN2 CFAP210 CFAP97 CFL1 CGN CGNL1 CHAF1A CHAF1B CHAMP1 CHD1 CHD3 CHD4 CHD7 CHD8 CHLSN CHMP2B CHMP3 CHMP7 CHTF18 CHTOP CIAPIN1 CIBAR1 CIC CIRSR CIT CIZ1 CKAP4 CKAP5 CKB CLASP1 CLASP2 CLASRP CLCN2 CLCN7 CLINT1 CLIP2 CLK2 CLK3 CLN3 CLN6 CLNS1A CLSPN CLTC CNOT12 CNOT3 CNOT4 CNTLN COASY COBLL1 COIL COL19A1 COPA COPB2 CPAP CPD CPSF1 CPSF6 CPSF7 CRACD CRAMP1 CREM CRKL CROCC CRTC1 CRTC2 CRTC3 CSDE1 CSNK1D CSNK1E CSNK2B CSPP1 CSTF2 CSTF3 CTNNA1 CTNNB1 CTNND1 CTR9 CTTN CTTNBP2NL CUL4A CUL4B CWC22 CWC25 CWF19L2 CXADR CXorf38 CYB5B DACH1 DACH2 DACT3 DAP DAPK2 DAXX DBF4 DBN1 DBNL DBR1 DCAF1 DCAF10 DCAF12 DCAF5 DCLK1 DCP1A DCP1B DCP2 DCUN1D5 DDB2 DDX1 DDX10 DDX17 DDX18 DDX20 DDX21 DDX23 DDX24 DDX27 DDX39A DDX39B DDX41 DDX42 DDX46 DDX47 DDX5 DDX51 DDX54 DDX55 DDX59 DEK DENND1A DENND4C DENND5A DENND5B DENR DEPDC5 DESI1 DGCR8 DHCR7 DHPS DHX16 DHX29 DHX8 DHX9 DIAPH3 DIDO1 DIS3L2 DKC1 DLG1 DLG5 DLGAP5 DMAP1 DNAJA1 DNAJB6 DNAJC5 DNM1L DNMT1 DNPEP DNPH1 DNTTIP1 DNTTIP2 DOCK7 DONSON DOT1L DPF2 DPM1 DPPA4 DPY30 DPYSL2 DPYSL3 DPYSL5 DROSHA DSE DSN1 DSP DST DSTN DTD1 DTL DTNB DTX3L DUSP3 DUSP9 DUT DVL2 DVL3 DYNC1I2 DYNC1LI1 DYNC1LI2 DYRK1A E2F8 E4F1 EBAG9 EBF3 ECT2 EDC3 EDC4 EEA1 EEF1AKMT1 EEF1B2 EEF1D EEF1G EEF2 EEF2K EEPD1 EFHD2 EFNB1 EFTUD2 EGLN1 EHBP1 EHBP1L1 EHMT2 EI24 EIF2A EIF2AK4 EIF2B1 EIF2B4 EIF2B5 EIF2S2 EIF3A EIF3B EIF3E EIF3F EIF3G EIF3H EIF3J EIF3M EIF4A3 EIF4B EIF4EBP1 EIF4EBP2 EIF4ENIF1 EIF4G1 EIF4G2 EIF4G3 EIF5B EIPR1 ELAC2 ELAVL1 ELF4 ELK1 ELL EMD EML1 EML3 EML4 ENAH ENO1 ENSA ENTR1 EP400 EPB41 EPB41L2 EPB41L3 EPB41L5 EPN1 EPN2 EPOP EPPK1 EPRS1 EPS15 EPS15L1 ERBIN ERC1 ERCC6L ERH ESF1 ESYT2 ETV6 EXOC1 EXOC2 EXOSC2 EZH2 FAF1 FAM110B FAM124A FAM169A FAM184A FAM193A FAM76B FARP1 FASN FBRS FBRSL1 FBXL19 FBXL20 FBXO42 FBXO46 FCHO2 FER1L6 FERMT2 FEZ1 FGD1 FGF13 FHIP1B FHOD1 FIP1L1 FKBP15 FKBP3 FLAD1 FLCN FLII FLNA FLNB FLNC FLYWCH2 FMNL2 FNBP1 FNBP1L FNBP4 FNDC3A FNTB FOXA1 FOXK1 FOXK2 FOXO1 FOXP1 FOXP2 FOXP4 FRMD6 FSCN1 FSD1 FTH1 FTO FUBP1 FUBP3 FUNDC2 FXR1 FYRD1 FYTTD1 G3BP1 G3BP2 GAB2 GABPA GAPVD1 GAS2L1 GATA2 GATAD2A GATAD2B GBF1 GDAP1 GDI2 GEMIN7 GFPT1 GIGYF1 GIGYF2 GIT1 GLCCI1 GLIS3 GLYR1 GMDS GMPS GNAS GNL1 GNL3L GOLGA4 GOLGB1 GON4L GORASP2 GPALPP1 GPATCH8 GPBP1L1 GPCPD1 GPHN GPKOW GPN1 GPRASP2 GPRIN1 GPS1 GPSM1 GPSM2 GRAMD1A GRB10 GRIP1 GRK2 GSE1 GTF2F1 GTF2F2 GTF2I GTF3C1 GTF3C2 GTF3C3 GTF3C4 GTPBP1 GTSE1 H1-10 H1-2 H1-3 H1-4 H2AX H3-4 HABP4 HACD3 HAT1 HAUS6 HCFC1 HCLS1 HDAC1 HDAC2 HDAC4 HDAC7 HDAC9 HDGF HDGFL2 HDLBP HECTD1 HELLS HELZ HERC1 HERC2 HIC2 HIRIP3 HJURP HMBOX1 HMCES HMG20A HMGA1 HMGA2 HMGCS1 HMGN1 HMGN3 HMGN5 HMGXB4 HMOX1 HMX3 HNRNPA1 HNRNPA2B1 HNRNPA3 HNRNPAB HNRNPC HNRNPD HNRNPH2 HNRNPH3 HNRNPK HNRNPM HNRNPU HNRNPUL1 HOMEZ HP1BP3 HPS5 HS1BP3 HSF1 HSP90AA1 HSP90AB1 HSPA8 HSPB1 HSPH1 HTATSF1 HTT HUWE1 IARS1 IBTK ICE1 IFT54 IGDCC4 IGF2BP1 IGF2BP2 IGF2BP3 IGF2R ILF3 ILRUN IMPDH2 IMPG2 INCENP INF2 INPP5F INPPL1 INTS1 INTS12 INTS3 IPO5 IQGAP3 IQSEC1 IRF2BP1 IRF2BP2 IRF2BPL IRS2 ISL1 ISL2 IST1 ITPKA ITPRID2 ITSN2 IVNS1ABP IWS1 JADE1 JADE3 JAKMIP2 JCAD JMJD1C JMY JPH1 JPT1 JUND JUP KANK1 KANK2 KANSL1 KANSL3 KAT6A KAT7 KATNA1 KATNB1 KBTBD11 KCTD2 KCTD3 KCTD5 KDM1A KDM1B KDM2A KDM2B KDM3A KDM3B KDM5A KHDRBS1 KHNYN KHSRP KIAA0753 KIAA0930 KIAA1143 KIAA1217 KIAA1671 KIDINS220 KIF11 KIF13B KIF14 KIF18A KIF18B KIF1A KIF1B KIF1C KIF20A KIF20B KIF21A KIF22 KIF23 KIF4A KIF5B KIF5C KIFC1 KLC1 KLC2 KLC3 KLC4 KLF16 KLF3 KLHL22 KMT2A KMT2B KMT2D KNL1 KNTC1 KPNA2 KPNA3 KPNA5 KPNA6 KRI1 KRR1 KSR1 KTN1 LAMTOR1 LARP1 LARP1B LARP4 LARP4B LARP6 LARP7 LASP1 LATS1 LBH LBR LCOR LDLRAP1 LEMD2 LEMD3 LENG8 LEO1 LGALSL LIG1 LIG3 LIMA1 LIMCH1 LIN28B LIN52 LIN54 LIN9 LLGL2 LMNA LMNB1 LMNB2 LMO7 LRCH3 LRCH4 LRP4 LRRC1 LRRC41 LRRCC1 LRRFIP1 LRRFIP2 LRWD1 LSG1 LSM14A LSR LTV1 LUC7L LUZP1 LYAR LYN LYSMD2 MACF1 MACIR MACO1 MACROH2A1 MAD1L1 MAGED2 MAGI3 MAK MAML1 MAP1A MAP1B MAP1S MAP2 MAP2K2 MAP2K5 MAP3K1 MAP3K2 MAP3K20 MAP3K21 MAP3K4 MAP4 MAP4K4 MAP7 MAP7D1 MAP7D3 MAPK1 MAPK14 MAPK1IP1L MAPK6 MAPKAP1 MAPKBP1 MAPRE2 MAPT MARCKS MARCKSL1 MARK2 MARK3 MAST2 MAST4 MASTL MAT2B MATR3 MAVS MAX MBD1 MBD3 MCM10 MCM2 MCM3 MCM3AP MCM4 MCM6 MCMBP MCPH1 MCRIP2 MDC1 MDH1 MECP2 MED1 MED13L MED14 MED15 MED16 MED24 MED26 MED8 MEF2D MEIS1 MELK MEPCE METTL14 METTL16 METTL3 MEX3A MEX3B MEX3C MFAP1 MFF MGA MIA3 MICAL3 MICALL1 MIDEAS MIEF1 MIER2 MIIP MINK1 MIOS MIS18BP1 MKI67 MKRN2 MLF2 MLH1 MLLT1 MLXIP MOCS2 MON1A MON2 MORC2 MOV10 MPHOSPH8 MPRIP MPST MPZL1 MRE11 MRGBP MRTFB MSANTD2 MSANTD3 MSH6 MSI1 MSL1 MSL2 MSL3 MSTO1 MSX2 MTA1 MTA2 MTA3 MTBP MTCL1 MTCL2 MTDH MTFR1L MTMR1 MTMR14 MTMR3 MTMR6 MTSS2 MVD MYBBP1A MYBL2 MYC MYCBP2 MYCN MYD88 MYEF2 MYH10 MYH9 MYO18A MYO5A MYO9A MYO9B MYSM1 MZT2A MZT2B N4BP1 N4BP2 NAA10 NAA15 NAA30 NAB2 NAF1 NANS NAP1L1 NAP1L4 NASP NBN NBR1 NCAPD2 NCAPD3 NCAPG NCAPH NCAPH2 NCBP3 NCK1 NCKAP5L NCKIPSD NCOA1 NCOA2 NCOA3 NCOA5 NCOA6 NCOA7 NCOR1 NCOR2 NDC1 NDE1 NEDD1 NEDD4L NEK9 NELFA NELFB NELFE NES NET1 NEURL4 NEXN NF1 NF2 NFATC2IP NFATC4 NFIC NFIL3 NFIX NFRKB NFX1 NFYA NHERF1 NHSL1 NHSL3 NIBAN2 NIFK NIPBL NKAP NKRF NKTR NMD3 NMNAT1 NMT1 NOB1 NOC2L NOL6 NOL7 NOL8 NOL9 NOLC1 NOM1 NONO NOP14 NOP2 NOP56 NOP58 NOP9 NOPCHAP1 NOSIP NOTCH2 NOVA1 NPDC1 NPM1 NRBP1 NRDC NSD1 NSD2 NSD3 NSFL1C NSL1 NSMCE3 NSRP1 NSUN2 NUAK1 NUCB1 NUCKS1 NUCLEOLIN NUF2 NUFIP2 NUMA1 NUMB NUMBL NUP107 NUP133 NUP153 NUP155 NUP160 NUP188 NUP210 NUP214 NUP35 NUP50 NUP88 NUP93 NUP98 NUSAP1 OBI1 OBSCN OCEL1 OCIAD1 OGA OGFR OIP5 OPTN ORC1 ORC2 ORC6 OSBP OSBPL10 OSBPL11 OSBPL1A OSBPL3 OSBPL6 OTUD4 OTUD5 OTX2 OXSR1 PA2G4 PABIR1 PABIR2 PABPC4 PABPN1 PACS1 PACSIN3 PAFAH1B2 PAGR1 PAICS PAK1 PAK2 PAK4 PALD1 PALLD PALM PALM3 PAN2 PAN3 PANK1 PANK2 PAPOLG PARD3 PARD6B PARG PARN PARP1 PARVB PATL1 PATZ1 PAXBP1 PAXX PBDC1 PBK PBRM1 PBX2 PCBP1 PCBP2 PCDHGC3 PCF11 PCIF1 PCLAF PCM1 PCNP PCNX3 PCYT1A PDAP1 PDCD11 PDCD4 PDCD5 PDCD6IP PDCL PDE12 PDE5A PDE8A PDHA1 PDIA6 PDLIM1 PDLIM5 PDS5A PDS5B PDZD8 PEA15 PEAK1 PEBP1 PEG10 PELP1 PEX10 PEX14 PEX19 PFAS PFKFB2 PFKM PFN1 PGK1 PGM1 PGM2 PGM2L1 PGM3 PGRMC1 PHACTR4 PHAX PHC3 PHF10 PHF14 PHF2 PHF20 PHF23 PHF3 PHF6 PHF8 PHIP PHLDB1 PHRF1 PI4KA PI4KB PIAS1 PIEZO1 PIKFYVE PIMREG PJA1 PJA2 PKM PKN1 PKN2 PKN3 PKP4 PLA2G4A PLCG1 PLCH1 PLCL2 PLEC PLEKHA1 PLEKHA5 PLEKHA7 PLEKHG1 PLEKHG3 PLEKHO2 PLPP6 PML PNISR PNN POGZ POLA1 POLD3 POLDIP3 POLR1F POLR1G POLR2A POLR3E POU2F1 POU5F1 PPFIA1 PPFIA2 PPFIA3 PPFIBP1 PPFIBP2 PPHLN1 PPIG PPIL4 PPIP5K2 PPP1CA PPP1R10 PPP1R12A PPP1R13B PPP1R14A PPP1R14B PPP1R18 PPP1R2 PPP1R35 PPP1R37 PPP1R3D PPP2R5C PPP2R5D PPP4R4 PPP6R3 PQBP1 PRC1 PRCC PRICKLE3 PRKAA2 PRKAB1 PRKAB2 PRKAR1A PRKAR2A PRKCD PRKCI PRKD1 PRKD2 PRKD3 PRKRA PRMT2IP PRMT3 PROSER2 PROX1 PRP4K PRPF3 PRPF38A PRPF38B PRPF40A PRPF40B PRPSAP1 PRPSAP2 PRR11 PRR12 PRR36 PRRC2A PRRC2B PRRC2C PSIP1 PSMA3 PSMA5 PSMC3 PSMD1 PSMD2 PSME2 PSMF1 PSPC1 PSRC1 PTBP1 PTBP2 PTBP3 PTDSS2 PTGES3 PTK2 PTMA PTMS PTOV1 PTPN12 PTPN13 PTPN14 PTPN2 PTPN21 PTPN9 PTPRU PTS PUM1 PUM2 PURB PWP1 PWWP2A PXN PYCR1 PYCR2 PYGO1 PYGO2 QRICH1 R3HDM1 R3HDM2 RAB11FIP1 RAB11FIP5 RAB12 RAB31 RAB6A RAB8A RABEP1 RABGAP1 RABGEF1 RABGGTB RABL6 RACGAP1 RAD18 RAD23B RAD51AP1 RAD54L2 RAF1 RAI1 RAI14 RALBP1 RALGAPA1 RALY RAMAC RANBP1 RANBP2 RANBP3 RANBP9 RANGAP1 RAP1GAP RAPGEF1 RAPGEF2 RAPGEF6 RASAL2 RAVER1 RB1 RB1CC1 RBBP5 RBBP6 RBBP8 RBL1 RBL2 RBM10 RBM12 RBM12B RBM14 RBM15 RBM15B RBM17 RBM23 RBM25 RBM26 RBM27 RBM33 RBM39 RBM4 RBM42 RBM45 RBM5 RBM6 RBM8A RBMX RBMX2 RBMXL1 RC3H1 RCC1 RCOR1 RCOR2 RECQL4 RECQL5 REEP2 REEP4 RELCH REPS1 RER1 RERE RETREG2 RETREG3 REXO1 REXO4 RFC1 RFLNB RFX7 RIC8A RICTOR RIF1 RING1 RIOK1 RIOK2 RIPOR1 RLF RMDN3 RNASEH1 RNF113A RNF123 RNF126 RNF169 RNF20 RNF213 RNF214 RNMT RNPC3 RNPEP RNPS1 ROBO1 ROBO2 RPA1 RPAIN RPAP1 RPGR RPL12 RPL13 RPL14 RPL18 RPL19 RPL23A RPL24 RPL29 RPL4 RPLP2 RPP25L RPRD1B RPRD2 RPS17 RPS2 RPS27 RPS3 RPS3A RPS6 RPS6KA4 RPS6KB1 RPS8 RPTOR RPUSD2 RRAGB RRAS2 RRBP1 RREB1 RRM2 RRP1 RRP15 RRP1B RRP36 RRP8 RSBN1 RSBN1L RSF1 RSL1D1 RSRC2 RTN3 RTN4 RUSC2 RYBP SAAL1 SAC3D1 SACK1D SACK1G SACK1H SACS SAFB SAFB2 SALL1 SALL3 SAMD1 SAMHD1 SAP130 SAP30 SART1 SASH1 SBNO1 SCAF1 SCAF11 SCAF4 SCAMP3 SCAP SCAPER SCARF2 SCFD1 SCLY SCML2 SCNM1 SCRIB SCTR SCYL1 SCYL2 SDAD1 SDCBP SDE2 SEC16A SEC31A SEC61B SEC62 SEMA6A SEMA6B SENP7 SERBP1 SET SETD1B SETD2 SETDB1 SF1 SF3B1 SF3B2 SFPQ SFSWAP SGO1 SGPP1 SGTA SH2B2 SH2D5 SH3BP1 SH3BP4 SH3BP5L SH3GL1 SH3KBP1 SH3PXD2A SH3PXD2B SHROOM1 SHROOM2 SHROOM3 SHROOM4 SIK2 SIK3 SIN3A SIPA1L1 SIPA1L2 SIRT1 SIRT2 SIRT6 SKA3 SKI SKIC2 SKIL SKP1 SKP2 SLAIN2 SLBP SLC1A5 SLC26A6 SLC30A5 SLC35B2 SLC35F6 SLC35H1 SLC38A1 SLC3A2 SLC43A2 SLC4A1AP SLC4A7 SLC4A8 SLC9A1 SLK SLTM SLU7 SLX4 SMAD2 SMAD3 SMAP2 SMARCA1 SMARCA4 SMARCA5 SMARCAD1 SMARCAL1 SMARCC1 SMARCC2 SMARCD2 SMC1A SMC4 SMG6 SMG9 SMPD4 SMTN SMTNL2 SNAP23 SNAPIN SND1 SNIP1 SNRK SNRNP200 SNRNP48 SNRNP70 SNRPA1 SNTA1 SNTB1 SNTB2 SNUPN SNW1 SNX1 SNX15 SNX17 SNX2 SOBP SON SORBS3 SOX13 SOX2 SOX5 SP2 SP3 SPAG1 SPAG9 SPAST SPECC1 SPECC1L SPEN SPHK2 SPICE1 SPIN1 SPINDOC SPIRE1 SPTAN1 SPTBN1 SPTBN2 SQSTM1 SRC SRCAP SRCIN1 SRF SRFBP1 SRPK1 SRRM1 SRRM2 SRRT SRSF1 SRSF10 SRSF11 SRSF12 SRSF2 SRSF3 SRSF4 SRSF6 SRSF7 SRSF9 SSB SSH1 SSH2 SSH3 SSR1 SSR3 SSRP1 ST18 STAM STAT3 STAU2 STEAP3 STIM1 STIP1 STK10 STK11IP STK24 STK26 STK39 STMN1 STRAP STRIP1 STRN STRN4 STUB1 STX12 STX18 STXBP5 SUDS3 SUFU SUGP1 SUMO1 SUMO3 SUPT5H SUPT6H SURF6 SUV39H1 SUZ12 SVIL SYAP1 SYMPK SYN3 SYNE2 SYNJ1 SYNRG SYTL4 SYVN1 SZRD1 TAB1 TACC2 TACC3 TADA3 TAF12 TAF3 TAGLN2 TANC1 TANC2 TAOK1 TAOK2 TARBP2 TASOR TASOR2 TBC1D1 TBC1D10B TBC1D14 TBC1D15 TBC1D17 TBC1D24 TBC1D25 TBC1D31 TBC1D4 TBC1D5 TBC1D9B TBCEL TBX2 TCEA1 TCEAL4 TCEANC2 TCF12 TCF20 TCF25 TCF3 TCOF1 TCP11L1 TDRD3 TERF2 TERF2IP TET1 TEX10 TFAM TFAP4 TFDP1 TFEB TFIP11 TFPT TGIF1 TGOLN2 TGS1 THOC1 THOC2 THOC5 THOP1 THRAP3 THUMPD1 TICRR TIMELESS TINAG TJAP1 TJP1 TJP2 TK1 TLE3 TLN1 TLN2 TMCC3 TMEM131 TMEM184B TMEM201 TMEM214 TMEM245 TMEM87A TMEM94 TMF1 TMPO TMSB4X TMX1 TMX2 TNIK TNIP1 TNRC18 TNRC6A TNRC6B TNS3 TOE1 TOM1 TOM1L1 TOMM22 TOMM70 TONSL TOP2A TOP2B TOPBP1 TOPORS TOR1AIP1 TOX3 TOX4 TP53 TP53BP1 TP53BP2 TP53I11 TPD52 TPD52L2 TPI1 TPM1 TPPP TPR TPX2 TRA2A TRA2B TRAFD1 TRIM11 TRIM2 TRIM22 TRIM24 TRIM25 TRIM28 TRIM3 TRIM33 TRIM41 TRIM56 TRIM9 TRIP10 TRIP11 TRIP12 TRIP6 TRIR TRIT1 TROAP TRPM7 TRPS1 TRPT1 TSC2 TSC22D4 TSLIG2 TSSC4 TTC28 TTC33 TTC38 TTC7A TTC7B TTC9 TTF2 TTK TTYH2 TUT4 TXLNA TXNRD3 U2AF2 U2SURP UBA1 UBAC1 UBAP2 UBAP2L UBE2E3 UBE2J1 UBE2O UBE3A UBE4B UBL7 UBN2 UBR4 UBR5 UBTF UBXN1 UBXN7 UCK2 UCKL1 UFD1 UHRF1 UHRF2 UIMC1 ULK1 UNC13B UNC45A UNG USB1 USF2 USO1 USP1 USP10 USP14 USP15 USP16 USP20 USP24 USP31 USP36 USP39 USP42 USP47 USP6NL USP7 USP8 UTP14A UTP15 UTP18 VAMP4 VAPB VASH2 VAV2 VCL VDAC1 VDAC2 VGLL4 VIM VIRMA VPS4B VPS50 VPS51 VRK3 WAC WAPL WASL WBP11 WDCP WDHD1 WDR20 WDR26 WDR33 WDR4 WDR43 WDR44 WDR48 WDR55 WDR62 WDR70 WDR75 WDR77 WDTC1 WEE1 WIPF2 WIPF3 WIPI2 WIZ WNK1 WNK2 WNK3 WRAP53 WRNIP1 WWC2 WWP2 WWTR1 XPO4 XPO6 XRCC1 XRN1 XRN2 YAP1 YBX1 YEATS2 YIF1B YJU2 YLPM1 YRDC YTHDC1 YTHDC2 YTHDF2 YY1AP1 ZBTB18 ZBTB21 ZBTB7A ZC2HC1A ZC3H11A ZC3H13 ZC3H14 ZC3H18 ZC3H4 ZC3H6 ZC3H7A ZC3H8 ZC3HAV1 ZC3HC1 ZCCHC8 ZCRB1 ZDHHC5 ZEB2 ZFAND5 ZFC3H1 ZFHX3 ZFP36L1 ZFP36L2 ZFR ZFYVE19 ZFYVE26 ZHX3 ZKSCAN8 ZMYM2 ZMYM4 ZMYND8 ZNF106 ZNF148 ZNF185 ZNF217 ZNF219 ZNF280C ZNF296 ZNF316 ZNF318 ZNF326 ZNF362 ZNF385B ZNF423 ZNF428 ZNF444 ZNF462 ZNF507 ZNF516 ZNF592 ZNF608 ZNF609 ZNF638 ZNF652 ZNF655 ZNF687 ZNF696 ZNF711 ZNF740 ZNF777 ZNF830 ZNHIT6 ZNRF2 ZRANB2 ZSWIM8 ZXDC ZYX ZZEF1 ZZZ3
Column: 40170_2020_228_MOESM1_ESM.xlsx-Sheet1-Gene_names
Caption: supplementation on protein phosphorylation in an unbiased manner, we performed a phospho-proteome analysis of HAP**1**  Additional file 1. Phosphoproteomics quantifications of HAP1-ΔSHMT2 cells supplemented with formate and controls

Genes (1749): AAAS AAK1 ABCC1 ABCF1 ABI1 ABI2 ABL2 ABLIM1 ACACA ACBD3 ACIN1 ACLY ACSS2 ACTL6A ADAM17 ADD1 ADD2 ADD3 ADNP ADSL AEBP2 AFDN AFF4 AFTPH AGAP1 AGAP3 AGFG1 AHCTF1 AHDC1 AHNAK AIF1L AIFM1 AKAP1 AKAP12 AKAP13 AKAP17A AKAP5 AKAP8L AKIRIN2 AKT1S1 ALKBH5 AMOTL1 AMOTL2 AMPD2 ANAPC1 ANAPC2 ANAPC4 ANK2 ANK3 ANKHD1 ANKIB1 ANKLE2 ANKRD17 ANKRD54 ANKZF1 ANLN ANP32B AP3B1 AP3D1 APBA1 APC APEH API5 APIP APPL1 APTX AQP5 ARAF ARAP1 ARAP3 ARFGAP2 ARFGEF1 ARFGEF2 ARFGEF3 ARGLU1 ARHGAP12 ARHGAP17 ARHGAP21 ARHGAP5 ARHGDIA ARHGEF12 ARHGEF16 ARHGEF2 ARHGEF6 ARHGEF7 ARID1A ARID3A ARID4A ARID4B ARID5B ARK2N ARL6IP4 ARL6IP6 ARPC5L ARPP19 ASAP2 ASAP3 ASF1B ASMTL ASXL2 ATAD2 ATAD2B ATAT1 ATF2 ATF7 ATF7IP ATG9A ATL1 ATN1 ATP11A ATP11C ATP13A1 ATP2B1 ATP5F1B ATP5IF1 ATP6V0A2 ATRIP ATRX ATXN1L ATXN2 ATXN2L ATXN7L3B BABAM1 BAD BAIAP2L1 BANF1 BAP1 BARD1 BASP1 BATF2 BAZ1A BAZ1B BAZ2A BCKDHA BCKDK BCL11A BCL2L12 BCL7C BCL9 BCLAF1 BCLAF3 BCOR BEND3 BET1L BICD2 BICRA BICRAL BIN1 BIRC6 BMS1 BNIP2 BOD1L1 BOP1 BPTF BRAF BRAP BRAT1 BRD2 BRD3 BRD4 BRD7 BRD8 BRD9 BRF1 BRSK2 BUB1 BUB1B BUD13 BYSL C12orf43 C1orf35 C1orf52 C2CD2 C2CD4C C2CD5 C8orf33 C9orf40 C9orf78 CAAP1 CAD CALD1 CAMSAP1 CAMSAP2 CAMSAP3 CANX CAP1 CAP2 CAPZA1 CARHSP1 CARMIL1 CASC3 CASK CASP2 CASP7 CAST CBARP CBFB CBL CBS CBX1 CBX3 CBX5 CBX8 CBY1 CCAR2 CCDC117 CCDC120 CCDC137 CCDC14 CCDC167 CCDC28B CCDC43 CCDC6 CCDC85C CCDC86 CCDC88A CCDC9 CCDC93 CCND3 CCNK CCNL1 CCNL2 CCNY CCNYL1 CCT8 CD276 CD2AP CD2BP2 CDC20 CDC23 CDC26 CDC42EP1 CDC42EP4 CDC6 CDCA2 CDCA3 CDCA5 CDCA8 CDH6 CDK10 CDK12 CDK13 CDK16 CDK17 CDK18 CDKN1B CDR2L CDS2 CDV3 CDYL CEBPZ CECR2 CELF1 CENPE CENPF CENPI CENPT CENPV CEP128 CEP131 CEP135 CEP170 CEP170B CEP250 CEP350 CEP43 CEP76 CETN2 CFAP97 CFL1 CFL2 CGN CHAF1A CHAF1B CHAMP1 CHD1 CHD3 CHD4 CHD7 CHD8 CHLSN CHMP2B CHMP3 CHMP7 CHTF18 CIAPIN1 CIC CIRSR CIT CIZ1 CKAP4 CLASP1 CLASP2 CLASRP CLCN7 CLINT1 CLIP2 CLK3 CLMB CLN6 CLNS1A CLSPN CLTC CNOT12 CNOT3 CNOT4 COASY COIL COL19A1 COPA COPB2 COPE CPAP CPSF7 CRACD CREM CROCC CRTC1 CRTC3 CSNK2B CSPP1 CSTF2 CSTF3 CTNNA1 CTNNB1 CTNNBL1 CTNND1 CTR9 CTTN CTTNBP2 CTTNBP2NL CUL4A CWC22 CWC25 CWF19L2 CXADR CXorf38 DACT3 DAP DAPK2 DAXX DBN1 DBNL DBR1 DCAF1 DCAF10 DCAF8 DCLK1 DCP1A DCP1B DCUN1D5 DDB2 DDX17 DDX21 DDX23 DDX24 DDX39A DDX39B DDX42 DDX46 DDX5 DDX51 DDX54 DDX55 DEK DENND4C DENR DGCR8 DHCR7 DHX16 DHX29 DHX40 DHX57 DHX8 DHX9 DIAPH2 DIAPH3 DIDO1 DIP2B DIS3L2 DKC1 DLG1 DLG5 DLGAP4 DLGAP5 DMAP1 DNAJA1 DNAJB6 DNAJC1 DNAJC5 DNM1 DNM1L DNMT1 DNPEP DNTTIP1 DOCK1 DOCK6 DOCK7 DOT1L DPF2 DPM1 DPPA4 DPYSL2 DPYSL3 DROSHA DSG2 DSP DSTN DTD1 DTL DTNB DTX3L DUSP9 DUT DVL3 DYNC1I2 DYNC1LI1 DYNC1LI2 DYRK1A E2F1 E2F7 EBAG9 ECT2 EDC3 EDC4 EEF1AKMT1 EEF1B2 EEF1D EEF2 EEF2K EFHD2 EFNB1 EFTUD2 EGLN1 EHBP1 EHBP1L1 EHMT1 EHMT2 EI24 EIF2A EIF2AK4 EIF2B1 EIF2B4 EIF2B5 EIF2S2 EIF3A EIF3B EIF3D EIF3E EIF3G EIF3H EIF3J EIF4A3 EIF4B EIF4EBP1 EIF4ENIF1 EIF4G1 EIF4G2 EIF4G3 EIF5B ELAC2 ELAVL1 ELF4 ELFN1 ELK1 ELL EMD EML3 EML4 ENAH ENSA EP400 EPB41 EPB41L2 EPB41L3 EPB41L4B EPB41L5 EPN1 EPRS1 EPS15 EPS15L1 ERBIN ERC1 ERCC6L ERH ERICH1 ESCO2 ESF1 ESYT2 ETV6 EXOC1 EXOC2 EXOSC2 EZH2 FAF1 FAM110B FAM169A FAM171A2 FAM184A FAM193A FAM234A FAM53B FAM76B FARP1 FASN FBRS FBXL19 FBXL20 FCHO2 FEZ1 FGD1 FGF13 FHIP1B FHOD1 FIP1L1 FKBP15 FKBP3 FLAD1 FLCN FLII FLNA FLNB FLNC FLYWCH2 FMNL2 FNBP1 FNBP1L FNBP4 FNTA FOXA1 FOXK1 FOXK2 FOXO3 FOXP1 FOXP4 FRMD6 FSD1 FUBP1 FUNDC2 FXR2 FYTTD1 G3BP1 G3BP2 GAB2 GAPDH GAS2L1 GATAD2A GATAD2B GBF1 GDI2 GFPT1 GFPT2 GIGYF2 GLCCI1 GLIS3 GLYR1 GMPS GNAS GNL1 GNL3L GOLGA4 GORASP2 GPALPP1 GPATCH8 GPCPD1 GPHN GPKOW GPN1 GPRASP2 GPS1 GPSM2 GRIP1 GRK2 GSE1 GTF2F2 GTF2I GTF3C1 GTF3C2 GTF3C3 GTF3C4 GTPBP1 GTSE1 GYG2 H1-10 H1-2 H1-3 H1-4 H3-4 HABP4 HACD3 HACL2 HARS2 HAT1 HAUS6 HCFC1 HCLS1 HDAC1 HDAC2 HDAC4 HDAC9 HDGF HDGFL2 HDLBP HEATR5B HEATR6 HECTD1 HELZ HERC2 HIC2 HIRIP3 HJURP HMGA1 HMGA2 HMGCS1 HMGN1 HMGN5 HMGXB4 HNRNPA1 HNRNPA2B1 HNRNPA3 HNRNPC HNRNPD HNRNPK HNRNPL HNRNPM HNRNPU HOMEZ HP1BP3 HPS5 HS1BP3 HSF1 HSP90AA1 HSPB1 HSPH1 HTATSF1 HTT HUWE1 IARS1 IBTK ICE1 IFT54 IGF2BP1 IGF2BP2 IGF2R ILF3 INCENP ING5 INPP5F INTS1 INTS12 IRF2BP1 IRF2BP2 IRF2BPL IRS2 ISL1 ITGA4 ITPKA IVNS1ABP IWS1 JADE1 JMJD1C JMY JPH1 JPT1 JUP KANK2 KAT6A KAT7 KAT8 KCNH2 KCTD3 KDM1A KDM1B KDM2A KDM2B KDM3A KDM5A KDM5C KHDRBS1 KHNYN KHSRP KIAA0753 KIAA0930 KIAA1143 KIAA1217 KIAA1671 KIDINS220 KIF11 KIF13B KIF14 KIF18A KIF1A KIF1B KIF1C KIF20A KIF21A KIF22 KIF23 KIF4A KIF5B KIF5C KIFC1 KLC1 KLC2 KLC3 KLC4 KLF13 KLF3 KMT2B KMT2D KPNA2 KPNA3 KPNA6 KRI1 KRR1 KSR1 KTN1 LAMTOR1 LARP1 LARP4 LARP4B LARP6 LARP7 LASP1 LATS1 LBH LBR LCOR LDLRAP1 LEKR1 LEMD2 LEMD3 LENG8 LEO1 LIG1 LIG3 LIMA1 LIMCH1 LIN28B LIN52 LIN54 LIN9 LLGL2 LMNA LMNB1 LMNB2 LMO7 LRBA LRCH3 LRCH4 LRP4 LRRFIP1 LRRFIP2 LRWD1 LSM14A LSR LUC7L LUZP1 LYAR LYN LYSMD2 MACROH2A1 MAGED2 MAML1 MAP1A MAP1B MAP1S MAP2 MAP2K2 MAP3K2 MAP3K20 MAP4 MAP4K4 MAP7 MAP7D1 MAPK1IP1L MAPKAP1 MARCKS MARCKSL1 MARK2 MARK3 MAST2 MAST4 MASTL MATR3 MAVS MAX MCM2 MCM3 MCM3AP MCM4 MCM6 MCPH1 MCRIP1 MDC1 MDH1 MECP2 MED1 MED13L MED24 MED26 MEF2D MEIS1 MELK MEPCE METTL14 METTL16 MEX3A MEX3B MFAP1 MFF MGA MICAL3 MICALL1 MIDEAS MIEF1 MIIP MIS18A MIS18BP1 MKI67 MLF2 MLH1 MLLT1 MLXIP MOCS2 MON1A MORC2 MOV10 MPHOSPH8 MPRIP MPZL1 MRGBP MSANTD3 MSH6 MSI1 MSL1 MSL3 MSX2 MTA1 MTA2 MTA3 MTBP MTCL1 MTCL2 MTFR1L MTMR1 MTMR3 MTMR6 MTSS2 MVB12A MVD MXRA7 MYBBP1A MYBL2 MYC MYCBP2 MYEF2 MYH10 MYH9 MYO18A MYO9A MYO9B MYSM1 MZT2A MZT2B N4BP1 N4BP2 NAA10 NACA NAF1 NANS NAP1L1 NAP1L4 NASP NAV3 NBN NCAPD3 NCAPG NCAPH NCAPH2 NCBP3 NCK1 NCKAP5L NCOA2 NCOA5 NCOR1 NCOR2 NDE1 NDUFV3 NEDD1 NEK10 NEK9 NELFA NELFB NEO1 NES NEXN NF1 NF2 NFATC1 NFATC2IP NFATC4 NFIC NFIX NFRKB NFX1 NFYA NGDN NHERF1 NHSL1 NHSL3 NIBAN2 NIPBL NKAP NKTR NMD3 NMNAT1 NMT1 NOB1 NOC2L NOL7 NOL8 NOL9 NOLC1 NOM1 NONO NOP14 NOP2 NOP56 NOP58 NOPCHAP1 NOSIP NOTCH2 NOVA1 NPDC1 NPM1 NR2C2 NRBP1 NRDC NRF1 NSD1 NSD2 NSD3 NSFL1C NSL1 NSMCE3 NSRP1 NSUN2 NUCB1 NUCKS1 NUCLEOLIN NUF2 NUFIP2 NUMA1 NUMB NUP107 NUP153 NUP155 NUP160 NUP188 NUP210 NUP214 NUP35 NUP50 NUP88 NUP93 NUP98 OBI1 OCIAD1 OGA OGFR OIP5 OR11H7 ORC2 OSBP OSBPL10 OSBPL11 OSBPL1A OSBPL3 OSBPL8 OTUD4 OTUD5 OXSR1 PA2G4 PABIR1 PABIR2 PACSIN3 PAFAH1B2 PAGR1 PAICS PAK1 PAK2 PAK4 PALD1 PALLD PALM PALM3 PAN2 PANK1 PAPOLG PARD3 PARD6G PARG PARN PARP1 PATZ1 PAXX PBDC1 PBK PBRM1 PBX2 PBXIP1 PCBP1 PCBP2 PCF11 PCGF6 PCLAF PCM1 PCNP PCNX3 PCYT1A PDAP1 PDCD11 PDCD4 PDCD5 PDCL PDE12 PDE8A PDHA1 PDIA6 PDLIM5 PDS5A PDS5B PDZD8 PEA15 PEAK1 PELP1 PEX14 PEX19 PFAS PFKFB2 PFN1 PGK1 PGM1 PGM2 PGM2L1 PGM3 PGRMC1 PHACTR4 PHAX PHC3 PHF14 PHF2 PHF20 PHF3 PHF6 PHF8 PHIP PHLDB1 PHRF1 PI4K2A PI4KA PI4KB PIAS1 PIKFYVE PIMREG PJA1 PJA2 PKN1 PKN2 PKP4 PLA2G4A PLCG1 PLCH1 PLCL2 PLEC PLEKHA1 PLEKHA2 PLEKHA5 PLEKHA7 PLEKHF1 PLEKHM2 PLEKHO2 PLPP6 PML PNISR PNN POGZ POLA1 POLD3 POLDIP3 POLR1F POLR1G POLR2A POLR3C POLR3E POP1 POU5F1 PPFIA1 PPFIA2 PPFIA3 PPFIBP2 PPHLN1 PPIA PPIG PPIL4 PPP1CA PPP1R10 PPP1R12A PPP1R12C PPP1R13B PPP1R14A PPP1R14B PPP1R18 PPP1R2 PPP1R37 PPP1R3E PPP1R7 PPP2R5C PPP2R5D PPP4R4 PPP6R3 PRCC PRKAB1 PRKAR1A PRKAR2A PRKAR2B PRKCD PRKD1 PRKD2 PRKD3 PRKRA PRMT2IP PRMT3 PROSER2 PROX1 PRP4K PRPF38A PRPF38B PRPF40A PRPF40B PRPSAP1 PRPSAP2 PRR11 PRR12 PRR3 PRRC2A PRRC2B PRRC2C PSIP1 PSMA3 PSMD1 PSMD2 PSMF1 PSMG1 PSPC1 PSRC1 PTBP1 PTBP2 PTDSS1 PTDSS2 PTGES3 PTK2 PTMA PTMS PTOV1 PTPN12 PTPN13 PTPN14 PTPN2 PTPRG PTPRU PTS PUM1 PUM2 PWP1 PWWP2A PXN PYGO2 QRICH1 RAB11FIP1 RAB11FIP2 RAB12 RAB31 RAB6A RAB8A RABEP1 RABGAP1 RABGGTB RABL6 RACGAP1 RAD18 RAD23B RAD54L2 RAF1 RAI14 RALBP1 RALGAPA1 RALGAPB RALY RAMAC RANBP1 RANBP2 RANBP3 RANBP9 RANGAP1 RAP1GAP RAPGEF1 RAPGEF6 RASAL2 RAVER1 RB1 RB1CC1 RBBP5 RBBP6 RBBP8 RBL1 RBL2 RBM10 RBM12B RBM14 RBM15 RBM15B RBM17 RBM23 RBM25 RBM33 RBM39 RBM4 RBM5 RBM6 RBM8A RBMX RBMX2 RBMXL1 RBPJ RCC1 RCOR1 RCOR2 RECQL5 REEP4 REPS1 REPS2 RER1 RERE RETREG2 RETREG3 REXO4 RFC1 RFX7 RIC8A RICTOR RIF1 RIOK1 RIPOR1 RLF RMDN3 RNASEH1 RNF113A RNF123 RNF126 RNF169 RNF20 RNF213 RNF214 RNPC3 RNPEP RNPS1 RPAIN RPAP1 RPGR RPL12 RPL13 RPL14 RPL23A RPL30 RPL4 RPRD1B RPRD2 RPS17 RPS2 RPS27 RPS3 RPTOR RPUSD2 RRAGC RRAS2 RRBP1 RREB1 RRM2 RRP15 RRP1B RRP36 RRP8 RSBN1L RSF1 RSL1D1 RSRC1 RSRC2 RTN3 RTN4 RYBP SAAL1 SAC3D1 SACK1H SACS SAFB SAFB2 SALL1 SALL3 SAMD1 SAMD8 SAMHD1 SART1 SART3 SASH1 SBNO1 SCAF1 SCAF11 SCAF4 SCAF8 SCAMP3 SCAP SCAPER SCARF2 SCFD1 SCLY SCNM1 SCRIB SCYL1 SDAD1 SDE2 SEC16A SEC31A SEC61B SEC62 SEMA6A SEPTIN11 SEPTIN2 SERBP1 SERINC1 SET SETD2 SETDB1 SF1 SF3A1 SF3B1 SF3B2 SFPQ SFSWAP SGPP1 SGTA SH3BP1 SH3BP4 SH3BP5L SH3GL1 SH3KBP1 SH3PXD2B SHROOM2 SHROOM3 SIK2 SIK3 SIN3A SIPA1L1 SIRT1 SIRT6 SKA3 SKI SKIC2 SKP1 SKP2 SLAIN2 SLC16A1 SLC1A5 SLC35F6 SLC35H1 SLC38A1 SLC43A2 SLC4A1AP SLC4A7 SLK SLTM SLU7 SMAD2 SMAD3 SMAP2 SMARCA1 SMARCA2 SMARCA4 SMARCA5 SMARCAL1 SMARCC1 SMARCC2 SMC3 SMC4 SMG6 SMG9 SMIM13 SMPD4 SNAP23 SNAPIN SND1 SNIP1 SNRK SNRNP200 SNRNP70 SNRPD2 SNTB1 SNTB2 SNW1 SNX1 SNX2 SOBP SOD1 SON SORBS3 SORT1 SOX2 SOX5 SP1 SP110 SP2 SP3 SPAG9 SPAST SPECC1 SPEN SPHK2 SPICE1 SPINDOC SPIRE1 SPTAN1 SPTBN1 SRC SRCAP SRF SRFBP1 SRPK1 SRRM1 SRRM2 SRRT SRSF1 SRSF10 SRSF11 SRSF12 SRSF2 SRSF3 SRSF4 SRSF6 SRSF9 SSB SSBP3 SSH2 SSR1 SSRP1 STAG1 STAT3 STIM1 STIP1 STK10 STK11IP STK24 STK26 STK3 STK39 STMN1 STRIP1 STRN STRN3 STRN4 STT3B STUB1 STX12 STX18 SUDS3 SUFU SUGP1 SUMO1 SUPT5H SUPT6H SURF6 SUV39H1 SUZ12 SVIL SYAP1 SYMPK SYTL4 SZRD1 TACC3 TADA3 TAF12 TAF3 TANC1 TANC2 TARBP2 TASOR TBC1D1 TBC1D10B TBC1D14 TBC1D15 TBC1D2B TBC1D4 TBC1D9B TBCEL TCEA1 TCEAL4 TCF12 TCF20 TCF25 TCF3 TCOF1 TCP11L1 TEAD2 TERF1 TERF2 TERF2IP TFAM TFAP4 TFDP1 TFIP11 TFPT TGIF1 TGOLN2 TGS1 THOC1 THOC2 THOC5 THOP1 THRAP3 THUMPD1 TICRR TIMELESS TJAP1 TJP1 TJP2 TK1 TLE3 TLN2 TMEM115 TMEM131 TMEM184B TMEM214 TMEM87A TMEM94 TMF1 TMPO TMSB4X TMX1 TNIK TNIP1 TNRC6B TNS3 TOE1 TOM1 TOM1L1 TOMM22 TOMM70 TONSL TOP1 TOP2A TOP2B TOR1AIP1 TP53 TP53BP1 TP53BP2 TP53I11 TPD52 TPD52L2 TPI1 TPM1 TPR TPX2 TRA2A TRA2B TRAFD1 TRIM11 TRIM2 TRIM22 TRIM24 TRIM25 TRIM28 TRIM3 TRIM33 TRIM56 TRIM9 TRIP10 TRIP11 TRIP12 TRIT1 TRPS1 TRPT1 TSC2 TSLIG2 TSSC4 TTC28 TTC33 TTC7A TTC7B TTC9 TTK TUSC1 TUT4 TXLNA TXNRD3 U2AF2 U2SURP UBA1 UBAP2L UBE2E3 UBE2J1 UBE2O UBL7 UBR1 UBR5 UBTF UBXN7 UCK2 UFD1 UFL1 UHRF1 UHRF2 UIMC1 ULK1 UNC13B UNC45A UNG UPF3B USO1 USP10 USP15 USP16 USP20 USP24 USP36 USP39 USP42 USP47 USP7 USP8 USP9X UTF1 UTP14A UTP15 UTP18 VASH2 VCL VDAC1 VDAC2 VGLL4 VIM VIRMA VPS4B VPS51 WAC WAPL WASL WBP11 WDCP WDHD1 WDR20 WDR26 WDR33 WDR4 WDR43 WDR44 WDR55 WDR59 WDR62 WDR70 WDR75 WDR77 WIPF2 WIPF3 WIZ WNK1 WNK2 WRAP53 WRNIP1 WWC2 WWTR1 XPC XPO1 XPO4 XPO6 XRCC1 XRN2 YAP1 YBX1 YEATS2 YJU2 YJU2B YRDC YTHDC1 YTHDC2 ZBTB10 ZBTB21 ZBTB7A ZC3H11A ZC3H13 ZC3H14 ZC3H15 ZC3H18 ZC3HAV1 ZC3HC1 ZCCHC8 ZDHHC14 ZDHHC5 ZEB2 ZFAND5 ZFHX3 ZFHX4 ZFP36L2 ZFR ZFYVE19 ZFYVE26 ZHX3 ZKSCAN1 ZKSCAN8 ZMYM2 ZMYM4 ZMYND8 ZNF106 ZNF185 ZNF217 ZNF219 ZNF316 ZNF318 ZNF326 ZNF428 ZNF462 ZNF507 ZNF516 ZNF592 ZNF608 ZNF609 ZNF638 ZNF652 ZNF687 ZNF740 ZNF768 ZNF777 ZNHIT6 ZNRF2 ZRANB2 ZSCAN29 ZSWIM8 ZYX ZZEF1 ZZZ3
Column: 40170_2020_228_MOESM2_ESM.xlsx-Sheet1-Gene_names
Caption: in CAD phosphorylation was mediated by the mTORC1 signalling, we analysed the phospho-proteome of HAP1-ΔSHMT**2**  Additional file 2. Phosphoproteomics quantifications of HAP1-ΔSHMT2 cells supplemented with formate and controls, with rapamycin treatment

Paper: PMC7507243
